Paper: PMC5155227
Source: Rummagene, which extracts columns of genes from supplementary tables. Genes are given as human symbols even where the study used another organism, and not in the table's order.

Column: srep38963.nxml--H73Rv_group_vs_Uninfected_group
Caption: The top 30 deregulated mRNAs in the H37Ra and H37Rv groups are listed in **Table 2**  The top 30 differentially expressed mRNA between Mtb infected group and the uninfected groupFold changeIFIT1F13A1CXCL10MT1GCD200R1CMPK2EIF2AK2CCL20IFI6MS4A6APKIBOAS2SAMD9LRSAD2ERBB2IPIL8EPSTI1RDXSTOMCLEC4ETXNRD1HIST1H2BFNCF1USP18MAP2K6ISG15
Genes (27): CSF2, CD200R1, IFI6, IDO1, CCL20, STOM, CCL15, EIF2AK2, RDX, SERPINB2, MS4A6A, F13A1, CXCL8, CXCL10, FFAR2, CMPK2, NCF1, PKIB, MT1G, MT1M, IFIT1, IL1B, IL24, CCL1, RGS18, CXCL2, CXCL3

Column: srep38963.nxml--Unnamed_5
Genes (25): IFIT1, CXCL8, ISG15, IFI6, CCL20, RDX, NCF1, MT1G, CMPK2, CLEC4E, RSAD2, STOM, MAP2K6, ERBIN, CXCL10, CD200R1, SAMD9L, EPSTI1, MS4A6A, PKIB, EIF2AK2, F13A1, OAS2, TXNRD1, USP18
